Paper: PMC7879035
Source: Rummagene, which extracts columns of genes from supplementary tables. Genes are given as human symbols even where the study used another organism, and not in the table's order.

Column: Table_5.doc-0-Gene_Symbol
Caption: possible downstream targets of KIF21B, we used a human genome-wide expression chip, which contains 49,39**5**  Click here for additional data file
Genes (49): TSPAN3, KLHDC3, MAGEA4, ANKH, CDKN1A, PPP1CA, SLC39A14, BEX1, G3BP1, CERS2, COX7A2, XRN2, PSAT1, EXOSC1, MAT2B, PEDS1, NEK7, MAP2K3, DAZAP2, CDC50A, GHITM, PPP1CC, HNRNPH3, CSTA, YIPF5, PPP1CB, EMC10, SPX, PCK2, PTP4A1, UBE2D3, C8orf76, NUP54, ICMT, SNAPC1, DDIT4, LACTB, MRPL16, TLNRD1, GNPNAT1, TMEM123, TPM1, ASNS, MSMO1, C8orf33, ASS1, RRM1, ARL6IP6, FKBP9

Column: Table_4.doc-0-Gene_Symbol
Caption: of 382 genes. The top 50 most significant differentially expressed genes are shown in **Supplementary Tables 4**  Click here for additional data file
Genes (47): COL6A3, CXCL14, DNAJB9, MANF, BTF3L4, MCM6, CRELD2, RBM15B, MRPL33, PDIA6, RALB, IGFBP7, HMOX1, GABARAP, ABL2, LIPA, KRTAP2-3, HERPUD1, TFRC, HSPA5, NEK6, TGFBR2, NNMT, HSP90B1, GPC6, SERPINA1, AP3S1, FN1, RCHY1, CBFB, MAPK9, CTSB, SERINC1, METTL9, ALG5, SERP1, ARL2BP, MZT1, GSKIP, MAP3K7CL, LAMB3, GRB10, FXN, FBXO16, AXL, SDF2L1, METTL21A

Column: Table_3.docx-0-Symbol
Caption: significantly associated with cancer-specific survival with a P value <0.01 as the threshold ( **Supplementary Table 3**)  Click here for additional data file
Genes (678): DNAJB5, PML, AKT2, FAS, ZYX, ECE1, NDUFB10, PEBP1, ARHGAP17, ZNF93, DOK1, PRF1, TLDC2, AP2A2, LMCD1, NKAIN2, BMP15, SH3BGRL3, KLHL7, CDH11, CDK8, LY96, MPV17L2, PI4K2A, LAMB1, AGFG2, VASH1, GATA3, CYP2S1, TLN2, NUBP1, DPPA2, SYN3, TRIM62, MORC4, DCP1B, ADD1, LYRM1, GABRA3, COQ7, RPAP1, DDO, MGRN1, MAGEB6, EIF4E3, ITGA11, CTNNA1, FLYWCH2, PGAP6, STOM, BPI, TSPYL4, ZNF45, PTP4A2, SYNJ2BP, DYNLT2B, PIP5K1C, OGFOD1, PDLIM7, SLC22A4, ZNF583, APOO, DOCK8, DDA1, S100A6, VPS18, GET1, TPMT, ITPKC, ACSS2, LRRC8A, ERAL1, SPTLC3, RPAP2, C12orf60, MRPS23, ZNF300, MC1R, MRC1, ZNF597, TMEM129, NTAN1, RAB8A, GLCE, PHB1, IFNGR1, IFNAR2, BBS2, PSMB2, GPR158, RAET1G, MOB3A, TREM2, RBM47, NRBP1, GTF2H5, RNASE2, TRIM5, COMMD9, CARD11, TNFRSF21, ALOX5AP, GM2A, FMNL1, URM1, RNF34, IL7, VPS25, TTI2, ARID5A, CNN3, EFNA5, FPR1, KIF3C, TLL2, VMP1, PLCD3, GAL, TRIM68, GZMB, BLVRB, ZNF780B, KHDC1L, CCL2, TMEM127, POSTN, UBIAD1, PIGV, MLLT11, CORO1A, ZNF649, DOLPP1, HMOX2, S1PR4, NUAK2, TNFSF8, PARVG, RALY, GPR141, WDR1, CKMT2, LLGL1, VAV1, ZNF224, BFAR, CASS4, PACSIN2, DRAM1, TOR1A, SZRD1, RMI2, PEX26, CCDC126, FCGR2B, UBE2Z, DPH5, POLR3K, SPATA20, EPYC, KIF3B, MAP1S, NTN4, DOK2, MAF, TANGO6, HSFY1, DAPK3, CNEP1R1, SIGLEC14, UNC13D, VHL, NAT1, LRP11, PDK2, PXN, NUDT6, SNAI2, CLIC1, HSBP1, MOB1A, TUBA1A, EFTUD2, NAGPA, FCER1G, ACOT9, LASP1, GNAI2, TTLL1, TRUB2, TBC1D13, MSRB1, FNBP1, SHISA5, THEMIS, RAB5C, NPC2, MAMLD1, SKAP2, DUSP3, RGMB, LYVE1, ZNHIT3, AGPAT3, ATP6V0D1, ARHGAP1, PIGK, C12orf76, CAPZB, DCAKD, RPP40, SRR, WDR53, NCKAP1L, ZNF175, TNFRSF12A, KIF25, DGCR6L, TADA3, BCAR1, MON1A, TMED6, UBA1, LURAP1L, NMNAT2, DSE, PRAF2, EXOC6B, PEX7, CD163, F13A1, MAGEA3, ANXA6, TULP3, TXNL4B, C3AR1, KRTAP13-3, AP5S1, PLXDC2, PPP1R18, PNMA1, NMNAT1, PSMC4, GJA5, C1R, ITGAM, PCED1B, LOXL1, C8orf48, MMACHC, C1orf216, CEP15, PHLDA3, GSKIP, CGREF1, BBS4, PTGDR, GLIPR1, COL13A1, NOXO1, NXF3, IL2RA, FOXJ2, TMEM51, MSN, FAM222B, PIK3R2, DNAJC30, EMP2, APOL2, GOT2, LIMK1, DUSP18, REPS2, SPATA33, MTERF1, FLII, HSPH1, TBC1D10B, AHR, CYSLTR1, LPAR5, CHMP1A, KBTBD8, TXN2, TBC1D19, UBAC1, SLC7A7, CIAO1, TLL1, IFT38, RAD51C, ITGB5, AKIP1, DDX24, SLC30A4, B3GNT7, PARN, ACOX3, GYPC, SLC38A7, WFS1, CRAT, FTO, MAGEC2, IFI44, THUMPD3, TOX, DCHS1, PRPS1, MAGEE1, WIPI1, TOR1B, TWF2, SIRPG, ACTG1, ICAM3, RCN2, TAC4, PCDH10, RASGRP4, CXCL12, CAV2, ASIC5, GRIK2, TBC1D2, NDE1, SNED1, S100A3, AP2S1, ARSJ, STARD5, ADCK1, EHMT2, ARMC9, RHBDD2, DOLK, RIN3, LHPP, AAR2, DYNLRB1, ATG7, HDAC7, EGFR, MYH9, TBX15, TNFAIP1, MON1B, CNP, TBC1D10A, AKIRIN2, ITGA5, CREBL2, SEMA6A, VPS39, TM9SF4, PLB1, CDK6, GRPEL1, METTL9, AP1M1, SNF8, TNFRSF1A, MAPKAP1, MED27, BTBD10, KCNN2, NCEH1, SLC27A4, ACTN1, PSMD12, TPM1, ZNF560, ARL14EP, SETMAR, DDX19A, GPR65, FAP, CASP6, CHTF8, THUMPD1, PHLDA1, FRAS1, PDZD11, OR1S2, ERCC4, ACTB, EFCAB11, TM4SF1, CYFIP1, CALD1, MICAL1, USP11, TPM4, DEF6, SCFD2, DPH3, DOK3, DCAF8L1, SLC38A4, UQCRC1, CRYBB1, ACTA2, DHX8, PAGE2, RNF185, PIGQ, PIGU, EYA2, ABAT, RAB40C, IFT140, GLB1, EHD2, GBP3, GAS6, TMT1A, GLIPR2, CISH, GNPDA2, BRI3, IL2RG, NUDCD3, TMCO4, S100A11, SDCBP, VCAM1, CTTNBP2NL, SNRNP25, SHKBP1, MRPL28, MOSPD3, SH2B3, CLTC, RHOG, SH3GL1, SLC9A6, ETV6, FLRT3, PRNP, BNC2, NUDT16, ADRB2, HGF, MTM1, PTPN18, MAGEB2, FBXO7, MMP2, SCOC, BBOX1, KIF21B, CD37, ACOT13, G6PD, SLC25A53, ZFP42, SPARCL1, BSDC1, UBFD1, TPRG1, ANKRD54, MBP, SNX2, LTB4R, KRTAP19-4, LPXN, CORO1C, EFHD2, TRIM32, ARHGDIB, SUPT4H1, ATP6V1E1, SF3B3, MAPKAPK3, CDK9, UBE2L6, MFN2, WDR24, TIMM50, CMKLR1, ZNF561, NREP, CLPTM1, TCEANC2, PTPMT1, CPA4, RNASE1, ITGA3, SLC35B4, MAPK1, PLIN3, OAF, EPS8, PAPSS1, BAK1, GJA4, ABLIM3, TMED10, IL13RA2, RHOBTB2, ALKBH1, CSRP1, DECR2, COIL, TES, CARD6, GNG12, ANXA1, RAB8B, CCNJL, CACFD1, TDO2, METTL2A, HNRNPUL1, GPX4, SLC35F6, GPR174, SUOX, TMUB2, WAS, CCDC102B, ARHGAP25, SUV39H1, ABHD6, ZNHIT6, TFE3, FBXL5, LAIR1, PAWR, C6orf52, TSHZ3, IGBP1, AP2A1, CNN2, PALLD, SLC35C1, ZNF280A, EXTL2, RTCB, CASP10, SMIM14, LBX2, WNT5A, YY2, ALDH1A1, TMEM53, ZNFX1, ZNF584, RP2, CENPW, EDIL3, VTA1, GNGT1, ABHD14B, MS4A4A, SLC35A4, SNX33, OLFML3, KCNMB1, CCDC92, RAB3IP, FAHD1, RTN4, CD180, DCTN5, HIVEP1, DNAAF11, TIGD6, PODN, GFER, SNX9, CCL8, VASP, LACTB, ENG, LIN7A, ARHGAP28, SLFN5, OR2M5, BST1, KCNJ5, PIK3R5, LGALS1, TUBB6, GRWD1, DIS3L, CLIP2, TMX4, GALNT7, GBP2, GLE1, DPP9, HYAL2, FPGS, ZNF574, APOBEC3B, POTEE, HMOX1, ADH5, MED12, MOCS2, RHNO1, TAGLN, AMBRA1, OGDH, VPS37B, PEX3, THAP10, YWHAH, NUP188, UPRT, STXBP6, CFAP184, PPL, DPYSL3, BLCAP, TUBG1, PRKD1, FNBP1L, GBP5, CXCL11, MRPL10, RASGRP1, MAGEA1, TRAK1, BCL10, CAT, APPBP2, SCAP, COG7, MED15, TMEM43, NAGA, DTWD1, NPRL3, TTC8, MAP3K5, ERCC2, VPREB1, PSMD10, FTL, CYB5R3, HERC5, ALDH7A1, LYSET, SH3BP2, ANKRD24, OR52B4, CALCOCO2, PPP1R37, MYL9, HMGCL, DSEL, EVI2B, FBLN1, KLRB1, TLR2, DYNLL2, GDE1, ANXA2, PARVA, ACP2, SNX1, PNPLA6, MFNG, TRAPPC1, ZNF101, FGFRL1, PGD, FOLR2, KANK2, KCNA3, EFNB1, RBPJ, LGI2, PLEKHF1, HARBI1, ZNF468
